Paper: PMC8636167
Source: Rummagene, which extracts columns of genes from supplementary tables. Genes are given as human symbols even where the study used another organism, and not in the table's order.

Column: Table1.XLSX-Table_S2-Supplementary_Table_2_Cellular_senescence-related_genes; Table1.XLSX-Table_S2-Unnamed_1; Table1.XLSX-Table_S5-Supplementary_Table_5_Univariate_Cox_analysis_of_cellular_senescence-related_genes_in_TCGA_Cohort
Caption: Click here for additional data file
Genes (276): RB1, SNAI1, MAP4K1, CHEK1, MMP9, TFAP4, ABI3, PEBP1, SUPT5H, PIK3C2A, ITPK1, RPS6KA6, GKN1, NINJ1, WNT16, TNFSF15, PMVK, CDKN1B, AAK1, GLB1, PRPF19, SYK, TOP1, NEK4, DEK, HJURP, FOXO3, OTX2, SIK1, PDZD2, ASPH, ENDOG, TERF2, PDCD10, TFDP1, FASTK, MCL1, SREBF1, CPEB1, HK3, MYLK, RBP2, NADK, TGFB1I1, CAV1, RAF1, PSMD14, VENTX, MAP2K2, CDK6, SOX2, BTG3, SLC16A7, HEPACAM, AGT, CXCL1, BRCA1, PDIK1L, MARCHF5, CBX8, IL1A, SIRT6, DHCR24, SIRT1, AXL, KCNJ12, CTNNAL1, HMGB1, IGFBP3, SERPINE1, ING1, IGFBP6, TRPM8, SENP2, LIMA1, MAPKAPK5, SORBS2, CCN1, LIMK1, NANOG, AKR1B1, BLK, DLX2, EHF, ASF1A, CSNK2A1, TNFSF13, EPHA3, PROX1, PATZ1, XAF1, SENP7, PIAS4, GNG11, FOXM1, RUNX1, CENPA, SMG1, NR2E1, CXCL8, SMARCA4, MATK, MVK, PDPK1, NTN4, DUSP3, DHX9, MAPK14, KSR2, CIP2A, SOX5, CDKN1C, AURKA, NUAK1, MAST1, DUSP16, CDK2AP1, STAT5B, ETS2, IGFBP5, UBTD1, LGALS3, MAD2L1, STK32C, VEGFA, MXD4, NEK6, BMI1, PRMT6, ING2, SMURF2, SP1, CDK4, E2F1, ACLY, ZNF148, P3H1, FXR1, RBX1, MAP3K7, ID1, TRIM28, CDKN2B, KDM4A, IFNG, HIVEP1, TP63, ETS1, FBXO31, TYK2, NOX4, ATF7IP, CBX7, MAP3K6, RNASEL, PEX19, SOCS1, BRD7, CDKN2A, PKM, GATA4, ITGB4, HDAC1, HSPA5, ALOX15B, FOS, WNT2, CKB, BRAF, SENP1, WT1, CEBPB, RUVBL2, WWP1, CDK1, ID4, SMARCB1, CDK18, BHLHE40, DPY30, MAGOH, MYC, STK40, KDM5B, MAP2K1, MDH1, CSNK1A1, PIK3R5, POU5F1, SRC, TXNIP, EZH2, RAD21, ITSN2, GRK6, NDRG1, IRF5, TBX2, USP1, ZFP36, YPEL3, ITPKB, HDAC4, MAGOHB, LEO1, SGK1, KL, POT1, TP53, MAP2K6, MCRS1, AKT1, NFE2L2, SPOP, PML, PPM1D, ARPC1B, IRF3, YAP1, MAGEA2, HRAS, PAK4, MECP2, ATM, ERRFI1, DGCR8, BCL6, AR, RSL1D1, SIX1, SLC13A3, WRN, PTTG1, MAP2K7, CCND1, BLVRA, ADCK5, SIN3B, CAVIN1, PLA2R1, IGFBP1, MAP2K3, CDKN1A, PIM1, DDB2, PNPT1, NOTCH3, NEK1, PBRM1, BAG3, HSPB2, TXN, SRSF1, CDKN2AIP, TMSB4X, PPM1B, TERT, TACC3, PRKCD, MORC3, SOD1, MAPK12, PCGF2, PSMB5, SPIN1, IRF7, TPR, LATS1, SFN, EWSR1, TLR3, SELENOH, MOB3A, G6PD, ZMAT3, PRKCH

Column: Table1.XLSX-Table_S3-Supplementary_Table_3_Cellular_senescence-related_DEGs_in_TCGA_cohort
Caption: Click here for additional data file
Genes (69): TBX2, NOX4, CPEB1, KL, SGK1, AGT, FOS, CDKN2B, RBP2, P3H1, SLC16A7, EZH2, ASPH, SIX1, PKM, MAST1, HJURP, IL1A, CIP2A, CDKN2A, HSPB2, CAVIN1, DLX2, BRCA1, ITGB4, SLC13A3, ZFP36, MAD2L1, NTN4, PTTG1, PDZD2, TACC3, CBX8, MAP2K6, SFN, TERT, E2F1, FOXM1, G6PD, CDK4, LIMK1, MMP9, PRKCH, AURKA, CAV1, MYLK, ETS1, CBX7, PIK3R5, SOX2, TNFSF13, SOX5, HK3, KDM5B, CTNNAL1, ID4, NR2E1, ADCK5, IGFBP3, GNG11, IRF7, CHEK1, WNT16, CENPA, MATK, TRPM8, TFAP4, CDK1, CCN1

Column: Table1.XLSX-Table_S6-Supplementary_Table_6_DEGs_between_high-_and_low-_risk_group_in_TCGA_cohort
Caption: Click here for additional data file
Genes (859): TMEM158, CFAP276, MELTF, CFAP43, ULBP2, EZH2, IGF2BP2, STEAP1B, C1QTNF7, IL20RB, FANCA, VEGFC, AFF3, GDA, DRC7, TRIP13, ITLN2, TGFBI, DYNLT5, CENPI, NWD1, MCM2, IQGAP3, KCP, A2ML1, TWIST1, PRG4, NPR1, TRIM31, PPP2R2C, FJX1, COL6A6, INSYN1, HOXA9, RUNDC3A, MCM10, NCAPD2, COL7A1, RHCG, PKIB, LAMC2, MORN5, LRRK2, RAD51, SPINK14, RAET1G, HJURP, CNGA4, KIF2C, SPC24, STC1, ERO1A, TBX4, HTR1D, MCM4, ELOVL3, DSC3, GJB5, UBE2C, DNAJC22, CACNA2D2, IL36RN, KCNF1, HPGD, TNS4, DTL, TUBA1B, PCLAF, AURKA, DLGAP5, KIAA0319, SPRR1B, BRCA1, TNFRSF13B, MSMB, FANCB, NEK2, C6orf118, EFHB, CDH16, STMND1, RHOF, GINS3, AKR1B15, TPPP, C12orf56, IL23A, AGER, TMEM132D, HROB, TROAP, SLC16A11, POC1A, ABCA3, OMG, IL12RB2, SCML2, SLC13A2, E2F2, AURKB, ELANE, C4BPA, SHOX2, TRIM15, MS4A15, RSPH1, RFC4, CASQ2, GDF10, GTSE1, IGF2BP3, TMEM130, ATP8A1, FXYD1, UCN2, DLC1, BORA, TICRR, NUDT11, TDRD10, GPC6, TRAIP, HSD17B13, CRABP1, ATAD2, BCAN, DEPDC1, RSPO3, CSAG1, MELK, SFTPB, ANKRD29, RFC3, CENPK, KIF11, GCKR, PI16, CDCP1, TFAP2A, ECRG4, EME1, TESMIN, INMT, LGI3, PADI3, EYA2, FGFBP1, SLC14A2, BRIP1, CCDC60, SPMIP6, CKS1B, CXCL11, DRC3, SV2A, ITIH5, CLSPN, CD109, ANLN, SPRR2A, PNCK, BLM, PSRC1, SLIT3, MAGEA6, PLA2G4F, SACK1D, DNMT3B, NUF2, FHL1, ASPM, NEFH, CPB2, ERICH3, NECAB2, GPIHBP1, CFAP100, GAL3ST2, PLA2G12B, ZBBX, NCAPH, VEGFD, WFDC12, FAM216B, SAPCD2, IGFALS, CRYM, HES2, CFAP141, SOX21, CKAP2L, KIF1A, LAMA1, C8A, CHRDL1, FCER2, LBP, GLB1L3, WDR62, ITGA8, CAMK2N2, TMEM171, GPR19, SGO1, PTGDS, SLC22A3, APOBEC3B, F12, PRSS3, CYP4F11, SCN7A, SLC16A12, BPIFB1, RECQL4, MMP10, RUMY2, POLE2, ALOX15, CDH2, CDT1, GINS4, FBXO5, SHE, DES, NR0B1, KLK1, TEKT1, SERPINB4, PIMREG, TM4SF19, OGDHL, CENPW, CFAP221, FAM171A2, KHDC1L, KIF15, MCM6, WDR38, DYNLRB2, ANXA13, CD70, VWA3A, MFAP5, PTGER3, PI3, L1CAM, MSLN, WIF1, G0S2, CFAP52, PLEK2, STEAP1, C1QL1, CDC7, KRT16, ASF1B, S100A9, KIF18A, TMEM190, CENPF, SEMA7A, MYO3B, NGEF, SCN4B, NUSAP1, FANCI, GPR87, MLLT11, SPINK13, ITLN1, CIMIP1, CFAP144, WFDC5, G6PD, NAPSA, FHOD3, KRT17, S100A8, AUNIP, LRRN3, AKAP12, ZWINT, GPR171, CDH3, GFRA1, EMCN, APCDD1L, SPC25, RAD54L, CDCA3, TIMELESS, HTR3A, WDR76, SPINK4, CXCL10, GREB1L, KIFC1, KRT6A, HOXD10, SHISA3, ORC6, GKN2, KRT81, KNL1, ATOH8, C5orf34, UBE2S, PSMC3IP, FSD1, FLNC, SOX15, CENPE, COL22A1, CDHR3, ACTA1, SLC6A4, AQP5, SLC22A31, SCGB3A1, SLC5A2, HOXB8, GPC2, FSCN1, HOXD13, ATP1A2, HASPIN, ECT2, SLC5A9, TIMP4, CDCA8, KLK6, FIBCD1, CIDEC, STMN1, FOLR1, UCK2, CDKN2A, LPL, DRC5, PLOD2, CSAG3, FCRL1, UBE2T, OIP5, FMO5, CYP4B1, DUOXA1, PLA2G1B, MGAT5B, DRC1, HOXB9, RBP1, SFTPA1, CDA, C7, GPR37, CYP4F3, MTHFD2, INA, BMAL2, IL11, MAT1A, ERN2, CCNA2, PTPRN, RRM2, CLXN, SPAG8, CFAP90, CTSV, MS4A2, HHATL, C16orf89, TNXB, AGTR2, CLEC3B, MAMDC2, PRH2, TTLL10, DNAAF6, RGS20, PGC, CTSG, PFN2, SRXN1, KIF23, ALOX15B, PSAT1, PRR11, SELENBP1, HOXA10, C1orf87, UCHL1, SACK1B, ACTL8, KREMEN2, CLIC5, PCSK2, PKMYT1, ECT2L, CYP24A1, CENPH, CST5, TUBAL3, KNSTRN, ACADL, RSPH4A, HMMR, DCBLD2, NDP, MYBL1, HSD17B6, UHRF1, SLC7A5, VWDE, FOXD1, VWA3B, GAPDH, PRR4, PACRG, E2F8, SYBU, MAGEA10, HMGB2, CENPM, TPX2, SLC46A2, FHL5, NKAIN4, IL5RA, GCLC, FGF12, CDKL2, TXNRD1, SKA1, POLQ, TMPRSS11E, ALPG, MMP3, SNTN, S100A7, CXCL14, TFRC, APOBEC4, NEK5, LRRC36, HOPX, SKA3, INCENP, CDC25A, STIL, PCDHB8, CYP2B6, CFAP73, MS4A8, DNAH9, ZNF385B, LIN28A, IGFL1, PTTG1, SLC25A21, SLPI, MKI67, BIRC5, GGH, IL1A, C18orf54, BEND6, CA3, ROBO2, APOBEC1, CCL26, WDHD1, NCAPG2, KLK8, SLC2A1, SPRR2F, PRTFDC1, SLC26A9, TUBB2B, ADM, CCDC78, GNLY, CDCA4, KPNA2, KRTAP3-1, CAPSL, SOSTDC1, FOXM1, RASGRF1, PTHLH, KRT75, PLA2G10, AMPD1, PRR15, CFAP70, CCNE2, NTSR1, ALKAL2, VEPH1, PPP1R3G, EXO1, FBN2, RHOBTB2, TOP2A, C8orf34, TEDC2, LMNB1, EDNRB, DYNLT4, CFAP65, FDCSP, TTK, MYEOV, DMBX1, C22orf15, HBQ1, CNTNAP2, AQP3, PIGR, CIT, PCDH7, GREB1, TPPP3, DLEC1, NKAIN1, TAC4, ERVMER34-1, IGFBP1, C11orf16, SCGB3A2, COCH, ABCC2, ZMYND10, CASP14, BCL2L10, SLC1A7, ABCA8, ASPG, CEP55, TCF19, CIB2, SLC16A1, ADGRF4, CCDC170, ARL14, CLDN2, FAM107A, CIMIP2B, GINS1, SYNDIG1L, C1orf116, MAGEA1, TMEM100, COXFA4L3, DCDC2B, TACC3, SP8, TMEM163, MAP3K19, KCNRG, IL17C, HELLS, RAD51AP1, FOSL1, SMC1B, RIPPLY3, CFAP57, CDC6, SLC15A1, ACKR1, KLB, RIC3, DKK1, CCL14, SLCO4A1, RAB3B, CGB5, RCAN2, CDC20, MAD2L1, DNAI1, PLAC1, AKR1B10, HAPLN1, NME9, AQP7, TAGLN3, RAP1GAP, MFAP4, REG4, LRRC18, SYT1, JCHAIN, ADGRD1, CCDC33, BUB1, ZNF695, CXCL5, ARHGAP11A, B4GALNT1, ESYT3, SPOCK1, SPATA18, PCNA, SKP2, DEPDC1B, STOML3, ACOXL, GJB4, RHOV, TMED6, CCNE1, CFAP157, POPDC3, RXRG, CHEK1, ZNF367, LYPD3, PRAME, DLX6, SAXO2, CHIA, SIM2, DUOX1, SPRR2D, PARPBP, DNAI3, AFP, SPHK1, NDC80, RNASEH2A, CD207, ORM2, C11orf97, MTFR2, DTHD1, RDM1, ATP1B2, CAPN3, KIF20B, CCNB1, SFTPA2, DEFB1, LRRC71, OGN, SGO2, CABCOCO1, SUSD2, CIP2A, ELOVL6, KIF14, DNER, HLF, ADGRF5, FAM133A, DNAI2, IL1R2, ANKDD1B, STC2, SEMA3A, S100A12, EPHB2, ADAMTS8, CDC25C, F11, KIF20A, PEBP4, PLK1, DNAAF1, AZU1, FAM111B, HSPA6, GJB2, PZP, CIBAR2, PHGDH, HMGA1, TNNT1, SPOCD1, NHLRC4, DLL3, RPL39L, CLGN, PMAIP1, C6, CKS2, PRIM1, CDHR4, SYT13, HOATZ, SFTPD, MYBPHL, EREG, S100A2, CRYBG2, HPDL, MMP12, CENPA, LYPD6, CDC45, MAGEC1, LMNB2, NPTX2, MPP2, TSKU, RCOR2, SLAMF9, CFAP161, SCTR, ESCO2, ANGPT1, PTPRH, CFAP58, HILPDA, LRP2BP, LY6G6C, PAX9, AQP4, TAF7L, TSPAN19, CA10, CNMD, SERPINB3, SERPINB5, MAGEA3, SERPINB7, SLC7A10, TMEM59L, CHAF1B, GAS2L2, ORC1, ERCC6L, HIGD1B, PLK4, EIF4EBP1, ENTREP1, IGF2BP1, GAP43, BLK, GABRA3, COL6A5, SPAG5, TINAG, PFKFB4, CCNB2, KRT14, TK1, ADH1B, AIM2, C2CD4A, SCGB2A1, SBSN, E2F1, SPINK5, SFTPC, CIMAP3, ANXA8, MACROD2, RACGAP1, ZIC2, CFAP77, DSCC1, LYPD5, EGLN3, S1PR5, ORM1, TMEM145, KLF15, NXPH4, MAGEA12, TYMS, NCAPG, E2F7, MAST1, GJB3, HOXA1, SACK1A, MND1, KIR2DL4, AK4, SEC14L6, DBF4, ATP13A4, PFKP, ELOVL4, KIF18B, OR2I1, FOSB, CTSH, COL4A3, MAGEC2, KYNU, PBK, CCL8, ZDHHC11B, CCL7, TCF21, GPRIN1, COL2A1, PAX7, DIAPH3, DDIAS, PITX1, TUBA4B, GAL, MCM7, GINS2, MS4A1, PRC1, CENPU, MYBL2, SOST, LOXL2, BUB1B, KIF4A, CDCA2, CA4, ZBTB16, PKP2, DEFB4A, ARTN, RAET1E, GGTLC1, CDCA5, F2, PLAU, CDK1, TTC29, SCGB1A1, IDO1, TRPM8, SERPINA5, SHCBP1, SCG3, RNASE1, GNG4, CDK5R2, HMGA2, GLDC, ESPL1, CYP2F1, SPTSSB, CDKN3, NXF3, RGS22, AVPR1A, CA9, CKAP2, NEIL3, FEN1, CCDC17, BTNL9, CENPN, XRCC2, PIF1, SERPINE2, AKAP14, SACK1F
